Paper: PMC8844187 (part 3 of 5)
Source: Rummagene, which extracts columns of genes from supplementary tables. Genes are given as human symbols even where the study used another organism, and not in the table's order.

Column: Table_1.xlsx-筛选-Tag
Caption: The original contributions presented in the study are included in the article/ **Supplementary Material**  Click here for additional data file
Genes (2447): PTRHD1, CD177, RASGRF2, RPGRIP1, C3orf70, ASPHD1, TSPAN1, MMRN1, H4C16, FOXA1, DRD1, SST, ARMCX1, GJA3, CLIP3, SOX15, GPM6B, SULT4A1, PPP1R12B, NEFH, RPRM, ELOVL2, HOXB4, SIK1, TMEM145, ZNF536, PATE3, PLK1, NCS1, APLN, SCN11A, C1orf116, VTCN1, GALNT7, FLNC, GHRHR, CAMK4, MSRB3, ITGAX, BAIAP3, FGFR2, NTF3, NOX4, RAB40AL, RIPOR2, GALNT5, PTGIS, LAYN, SLC47A1, NPY, SGCE, MGAT5B, LYVE1, HEPACAM, CNTN1, CHI3L1, GRIN3A, MIA2, EPHA8, DMD, KLK3, EMP3, MYOZ1, NHSL2, KCNH2, PABPC1L, TRPM8, PRSS1, BDNF, RHPN1, CHST6, ANKRD34B, TCF7L1, COCH, NLRP12, H3C14, PRDM16, CREB3L4, APOF, CDCA8, SLC35F4, MAOB, FRMD7, B3GALT2, SLCO1A2, AFF2, ATOH8, SRD5A2, TWIST1, SPRR3, RGS10, COL2A1, CEP55, CEP85L, CBLN4, TMEM45B, C16orf89, ZIC2, ATP8A2, SYNM, PEAK1, PLCD3, ELAVL3, LGALS4, GNAO1, SEMG1, CPNE5, CGREF1, ADRA1A, CELSR2, ATP2A1, GPR39, AQP5, PLXNC1, TMEM35A, PDE2A, GATA5, POLN, MYOZ3, CCN5, CIMAP1D, GPX3, PCP4, CXCL14, SH3RF1, SCPEP1, ZNHIT2, CCK, CLEC3A, GPLD1, TRIP6, WFDC12, CFC1B, P2RX1, PMP22, PCDH11X, ACP7, SBSPON, KRT5, FOSL1, CACNA2D1, BCL2, BICD1, SLC1A6, IL6ST, BMP7, TRDN, TNFRSF10C, C6, ZCCHC12, DKK1, KCNH8, TG, GPRC6A, HCN4, RTN1, RHCG, TNFRSF10D, CXCL11, ME1, TSHZ3, LRRC56, DAPP1, HR, FBXO17, HOXB8, ADM2, RBP4, PLCL2, DPP6, EDA2R, LINGO2, PLA2G2A, CA14, TLR2, KCNS2, NAALADL1, PRTFDC1, ATP12A, POF1B, P3H3, TFF3, NETO2, BUB1B, BMPER, DEFB132, TLCD1, SPINK5, DUOXA1, LIX1, ATP1B2, CTNND2, EPHB1, PLA2G2D, FOXQ1, MAG, NOG, ITGB8, RND3, SORBS1, HSD11B1, CSTA, FOXS1, MPO, PARM1, SYCE1L, CFH, PNPLA7, DPYSL3, SNAI2, CCDC40, ANO4, IER3, DAZ1, FXYD1, ACTN2, GPR75, CRABP2, ZNF483, FOXF1, LGR5, MMP26, MESP1, STOM, OR2B6, KLRF1, FRMD3, VWCE, MAK, FABP7, ZNF454, VIT, ATP6V1B1, SNX22, SPMIP5, TGFB1I1, TEAD1, AOC3, HEPH, HAAO, FXYD6, SELE, NKX2-2, TMEM229A, ANGPT1, NCCRP1, HFE, MYL2, CCN6, SNCG, FOXD4, CPEB1, COL23A1, APOBEC3F, VWA7, KLHL35, VGLL1, ADAMTS5, PIEZO2, MELK, PABPC1L2A, ITPRID1, DCAF12L2, ISL2, NTRK2, PPP1R14C, CES5A, MYL1, NEIL3, STK32C, SPMAP2, NPFFR2, SLC27A2, TUBB3, SLC35F3, TES, CCDC78, SCN2B, PLXNA4, ARHGEF28, NACC2, KCNMA1, TSHZ2, QRICH2, PCDHGA9, H2AC8, SFRP5, ADAMTSL4, GPR160, DAB1, EZH2, SRCIN1, PEG10, SHCBP1, HSPA4L, UHRF1, RUMY2, GRXCR1, EFNB3, ROPN1B, TUBB2A, PRR7, H3C4, TRIM61, LRFN5, SGCG, GALR1, BGN, CCNJL, ATP13A4, MAMDC2, KCNA2, SRARP, FGF2, PRUNE2, TDRD6, SYT10, IGF2BP2, POU2AF3, FAM167A, NLGN1, PRKCA, PDE3A, TRPC1, FRRS1, UGT2B7, RAPGEFL1, ACKR3, PPP1R14B, POMC, ADRA2A, CNN1, PKMYT1, CAMK1D, SLC18A2, PNMT, PADI3, TMEM178A, ARHGEF26, GPD1, SOX30, CD207, FHL2, FBXO30, COL10A1, PPP1R1C, HRH2, CLMB, FOXE1, WNT9B, P2RY12, KCNK12, CPA6, PAQR6, KCNAB1, KCNMB1, SV2A, BEND5, E2F5, SRRM4, OGN, LDHB, KCNH5, LRRN3, SULT1E1, NEK5, TMEM132C, TRO, RBPMS, CERS4, TRAF3IP2, LIMS3, TBX4, LMO3, ABCC6, GPRIN1, ETS2, TGFBR3, ID3, CPAMD8, NRXN3, TRIM9, DEFB1, MYH3, KITLG, PDLIM7, PNCK, CHRNA4, PITX2, NEXN, ABHD6, EVPLL, RAB40A, PRSS21, PCDH20, HLA-DMB, RSPH14, SLC34A2, DLX3, P2RY11, CCND2, HBA1, CYP3A5, SLC7A11, HPD, ANXA6, PIP5K1B, S100B, WIF1, ZMAT3, HJURP, GGT6, DES, AVPI1, SOX2, MDFIC, CCDC158, PLAAT5, GPR161, PLA2G3, CRIP3, GATM, SPINK1, ANTXR1, C4A, SYNE3, COL9A2, FILIP1L, HS3ST3A1, CXCL9, FCGR3B, HPCAL4, SERPINB3, C14orf180, PRELID2, LRGUK, MPP2, UPK1B, C2orf72, EPB41L3, GPX7, BEX1, AHNAK2, TLR3, CHGB, NAV2, PIK3R1, FOS, GSC, TEDC2, RGS7BP, SLC24A4, SPMIP8, EPCIP, NGFR, ATP1B1, RELL2, CENPM, NKX2-3, TTC36, SPDYA, OCA2, LRRC4, AQP4, JAZF1, NUDT8, HOXA7, IP6K3, KCNK3, CYP11A1, LRRK2, PRR16, GYPE, ENTPD5, PLA2G4A, STOX2, LAMA3, TOX3, BIK, GCK, FBXO27, DUS1L, C5orf34, KIF14, SIX1, BEND4, KLHL4, CTTNBP2, ZNF660, PLAC8L1, SLC5A7, AKR1B1, TRIB1, MEIS1, HSPB7, TSPAN19, PCSK6, APOE, ERBB4, CYP2W1, PAK5, FFAR2, UGT8, PRODH, MROH7, INKA2, PCSK9, ATP2B4, ARHGAP22, TSLP, PDILT, RAC3, FMO2, ITGA1, NDRG2, UNC5A, MAP1B, DUSP4, SMARCD3, ENTPD3, TIMP3, WNT16, DIO1, RXRG, TDRD1, ID2, HOXC13, MECOM, EPHA2, DCSTAMP, EFHC2, KIF18B, KLK14, INKA1, GLOD5, TNNI3K, NLRP8, WNT2B, KSR1, SCARA3, ELF4, TMEM47, MYOF, MGARP, ASPN, CLU, PLA1A, DMC1, ETV5, IRX2, CELF5, PDGFD, PLCE1, ACSF2, PMP2, RNF180, OLFML2A, PLEKHH2, ANK2, APOBEC3C, NR4A3, RAB9B, NALF1, RASL12, LPA, PLXNB3, CYP2D7, FAM181B, NHS, IRX4, IRAK3, SYT8, C12orf75, PDIA2, SLPI, RPL22L1, CCKBR, H2AC17, TRH, UNC5C, THSD7B, KIRREL3, DLK1, CRABP1, RPL39, SRL, TRPC3, SLC23A3, ROR1, ADGRB3, AMT, GDF15, PLP1, ESRP2, SLC26A1, INMT, NNT, CNTFR, LIPG, TENT5B, RARB, CLEC18B, SLC39A2, H3C10, TNMD, CLEC18A, TTC28, SLC28A3, DUSP19, EPHA10, BAIAP2L2, EXO1, STARD4, SLC13A3, SOSTDC1, TBX1, CPXM1, PCLAF, DISP3, DIAPH3, PHYHIPL, COX7A1, KCTD8, HAS3, ST8SIA1, HOXD12, NTRK3, GFRA1, NFATC2, KIF20A, SLC51A, SLC35D4, HSPB6, ELMOD1, WNT7A, LCN15, EVA1A, PLEKHA2, FAP, KATNAL1, SLCO4C1, CDKL5, COPZ2, ZNF676, CBLC, TBC1D3G, KCNK10, PNMA1, LIMS2, POU3F3, RHEX, PDPN, CLIC3, NT5E, PAX8, GRIK5, CPA1, SACK1B, F5, ADORA2B, PHYHD1, AURKB, SERPINF1, ICA1, TCEAL2, NRP2, SHC2, CCNT1, DSG3, LRP1B, NAT2, PLP2, USP44, GPR15LG, SPAG5, KCNH4, CORO2B, ZNF486, IFI27L2, CDK1, ACSBG1, KRT16, DLGAP5, ZNF711, OR7A5, PNMA8A, KCNB2, TMEM114, CYP4F22, ID1, COMP, RGS13, C22orf23, ACTG2, CNTN2, ADAMTSL3, SLC25A27, EDDM3B, PTTG1, CXCL17, CDKN2A, CASQ2, ASF1B, CCDC169, NUP210, MBOAT2, TRIM22, STK26, FBXL22, STAC, TAGLN, SCD5, CSPG5, EMILIN3, GPR37, AHR, MAPK8IP2, CBS, RUNX1T1, ABCD2, TNS4, SLC46A2, SPTLC3, BDH2, SORCS1, SLC24A5, MARVELD1, HAO1, CLIC6, ADAM28, SHISAL1, ZSCAN4, WIPF3, HCN2, SCNN1D, HTR1E, DLG4, ZNF697, ACSS3, SORCS2, FAM110C, LY6D, PSCA, GFRA2, NKX2-1, AJUBA, CDKL2, GPR87, SEC23A, H4C5, CHST9, ARHGEF19, PIK3C2G, PKD1L2, DDO, CA11, MLC1, C14orf132, APOB, GSTM4, HOXB13, HAPLN1, CLDN19, KRT6A, CDHR1, CLCA4, MIOX, DSC3, SLC22A2, PPARGC1A, STXBP5L, ACOX2, CAVIN1, CDH8, MYOM1, TMEM132A, CYP2J2, KCNH1, KLF5, ADIRF, LARGE1, VSIG2, PIP5KL1, IGFN1, CORO1C, AMIGO2, TACR2, VILL, ZNF423, LCN1, FERMT1, CNTNAP4, PAEP, RGS9, PPP1R1A, SPON1, HAPLN4, ZNF692, LRRC7, PGR, GRIA2, MRPL41, MKI67, PDE6B, NKD1, BICDL1, ZNF157, MCCC2, PNMA8B, DLX2, CCBE1, TRPM5, SYCE1, ZEB1, PLS3, XKR5, DMRT2, ISG15, PRAC2, METTL21C, ACACB, SULT2A1, SCGB3A1, GCNT4, SP5, APCDD1L, NEGR1, CALD1, POLQ, ANGPTL1, MOV10L1, A1BG, AQP9, KRT17, DSCAML1, HOXC4, HES6, PODXL2, ATP6V1G3, MARCKSL1, CABP4, RASL11B, NPR2, ISYNA1, GRIN2A, TSPAN2, BCHE, ZDHHC11, MEIS2, CDCA5, TPM1, GSTM5, EPCAM, PCDH7, CLEC9A, LRRC26, DDR2, BMERB1, JAKMIP2, GPC2, COL9A1, MATN2, TACC1, TLCD3B, F12, FBXO2, ADGRA2, LHFPL1, LGR6, SPEG, SLC22A3, EVX1, DUOX1, NTN4, SH3GL3, HPDL, SLC7A14, DYNC1I1, RNF112, IRF7, SH3BGR, ABCG2, SLIT3, DBNDD2, DRD2, KIAA1210, SPATA18, TNNC1, MYBL2, SERP2, CATSPERB, GGCT, CCDC110, CHRM2, DNER, SCN5A, PCP4L1, S100A2, SAMD5, TMEM37, MMP9, ZNF804A, METTL24, BNC1, GLT1D1, AKR1C2, MET, SIX2, SMPDL3B, NUF2, PALM3, CLDN1, FEV, UGT1A3, ZNF695, GPR149, SDC1, ERN2, KRT13, MAMSTR, PLAG1, KIF15, LRAT, NLGN3, CAMK2A, C19orf18, USH1G, INPP1, ESPNL, PRPH, S1PR5, BRINP2, CDCA3, AMACR, DOCK3, CAVIN2, PRSS35, REC8, GAS1, SCNN1B, GLDC, SLC19A1, ROBO2, FLRT3, THSD4, FMN2, PGAP1, CCDC83, RAP1GAP, TP63, GABRQ, GJC1, CLDN8, PKHD1L1, KRT19, POU2F2, HOXD11, PRKG1, DMBT1, MOB3B, CHRFAM7A, ATP10B, ZBTB8B, FAT2, ANXA8, CLDN11, MSLN, GALNT6, PTPRZ1, FBXL2, CHST2, TP53AIP1, NUSAP1, FABP5, ACTA2, TRHDE, KCNU1, DNAJB5, SERPINA11, PDLIM1, EGFL6, RAET1E, CYP4B1, ECRG4, KRT14, CELSR3, MEGF10, MMP16, SEMA3A, DSC2, PDGFC, RSPO2, CRYAB, CERK, GCOM1, LCN2, SLC40A1, CFAP65, TMEFF2, SCUBE3, XK, TTR, GSTM1, GJB5, SLC25A45, FAM111B, ACTA1, UGT3A1, IGF2, ELL3, NYAP1, LGALS3, GJB4, GJB3, CARTPT, CEACAM6, TRIM49D2, WFDC2, TMEM40, SEMG2, UCHL1, SAPCD2, KCNN2, CCDC8, PLEKHN1, UCN, SLIT1, AJAP1, LINGO3, ADD3, RPL36A, CAP2, MUC4, H2BC26, CNTNAP2, CYP19A1, ALDH1A2, HCAR2, STEAP1, XKR4, INSRR, CASQ1, MFAP5, MR1, DCST2, FBXO40, DLL3, KRT23, IL36R, VAT1L, KIFC2, ST6GAL2, CRB1, MACC1, CRTAC1, ERG, SIM2, APOBEC3G, CENPA, SPMIP4, KCNF1, GPR85, ATP6V0A4, ISL1, KANK4, CDIN1, ESPL1, ALAD, SLC15A2, FAM90A1, INAVA, SLC7A4, FCER1A, KLB, SLIT2, ANO1, AOX1, HS3ST4, GEM, PYGM, DMKN, ZNF883, ALOX15, AMPH, DUOX2, CYP27A1, PRSS16, SPDEF, LRCH2, MNX1, LGALS3BP, RBM20, ASPH, H2BC12, SPC24, ITGA9, KRT15, ETNK2, SHISA9, FER, PROM1, LY6K, NACAD, GDF1, CDC25C, LRFN1, DNAJB4, NICOL1, PCDHB9, SPINT3, BIRC5, CHRDL1, NTRK1, CDH22, KLK4, DLX1, FAM178B, LFNG, ITLN1, RABEP2, SLC10A4, MCC, GAL3ST3, MSI1, HACD4, KLHL33, HSF4, TPX2, GCNT3, HES4, TOP2A, PLPP7, NDP, PAPPA, NMUR1, GPR173, IL20, TROAP, ELFN2, FABP3, LGI3, SLC43A1, SRMS, CCDC88A, RUMY4, MRGPRF, LUZP2, PRRG4, NKX6-1, ATP1A2, CA12, ERCC6L, ULBP1, LRRTM1, CENPF, VGLL3, FLNA, ABCC4, LTF, PLA2G4D, PALLD, TK1, PAPPA2, ASXL3, DNASE2B, ZDHHC15, RIPK3, C1QTNF1, MS4A8, PRC1, VGF, PTCHD1, RBMS3, DCHS2, SMPX, TMEM200C, TRIM36, ULK3, DLK2, NUDT10, SYNE4, MYO3A, DAPL1, CAV3, TMIE, ONECUT2, SAMD12, APOBEC2, SMR3B, NCAPG, SCHIP1, SAMD14, GJB1, ROR2, NCMAP, PRKG2, TRPV3, MUC2, SLITRK6, KLHL13, MYL3, RTN4RL2, TGM1, RBP1, DUOXA2, KLHL30, SLC10A5, G0S2, RSPO3, TMTC4, CHIT1, FOXL2, DIXDC1, RASL10B, CDK5R1, ATF3, ADCY5, PDLIM5, PDK4, PCDH9, ATCAY, TAF7L, MME, STON1-GTF2A1L, ATOH7, BCAM, LGALS7, IL33, CFAP221, NOL4, CIBAR1, QPRT, KANK1, DENND2C, MYL9, FAT4, C11orf87, ENTREP2, ITM2A, TTBK1, ADGRG6, AQP2, KCNJ5, SGCA, ABCC3, GPR156, SIM1, FZD7, FCRLB, NCAPH, MAB21L1, LRP4, FASN, CMYA5, FOXN4, CXCL10, BRSK2, PRDM11, CRISP3, PPP2R2B, SCUBE2, ID4, WNT10A, DNASE1L2, BATF, CDH18, SLC15A1, FGF7, GAL, CCDC80, DCC, GABRD, MYORG, MASP1, CHRNA5, TUBA4A, ANXA13, SNX31, TGM3, GABRP, WNT3A, PRDM5, ASPM, AK5, IL36RN, MCM10, JPH4, BCL11A, ADGRV1, EDAR, SERINC4, PRAC1, CCNA2, BMP5, CLIC4, DDIT4, HMGCLL1, MYH6, FUT3, TMPRSS11A, KLHL14, CCDC69, ZNF185, ARSF, SAMD10, CXCL13, LONRF3, GPR37L1, MAGEE2, ZEB2, CGB7, CDH16, PDE4A, HEPN1, CACNA2D3, PADI2, GDF7, CXCR2, CCDC68, TIMP4, PHGR1, CACNA1D, PCDH18, FOXM1, EVC2, KIT, CAV2, TBX5, HCAR3, FHL1, SERPINB1, CLMP, CENPU, CCDC154, AMH, MGAM, MAST4, TRIB3, SCARA5, PTGS2, RIMS4, LURAP1, ADGRL3, PENK, SPINK2, SPOCK1, TCEAL7, RAB11FIP2, ZBTB7C, VAV3, H4C8, GDF10, TAFA2, CHTF18, TPRG1, SLFN13, TMEM213, OTX1, CCL18, CDT1, CDC42EP4, ZP1, ACP4, EYA1, ASPA, CSRNP3, UGT3A2, LPCAT2, ARL10, KLK15, MYOZ2, CASP1, PHLDA1, CDK18, CPLX1, IQGAP3, PIMREG, SLC45A2, SLFN12, PLSCR4, WSCD2, ARHGEF25, RASD2, TBC1D1, DSG4, GNAZ, UPK1A, SP6, NKX3-1, TRPM4, GOLM1, SLN, VWA5A, CHD5, PTGES, GSTM3, HECTD2, FADS2, RERG, DEPDC1B, SGK1, ANGPTL4, MPZ, PON3, POU2F3, MXRA7, RHOB, EFS, CLCA2, LMOD1, DNAAF9, AKAP12, PKIB, KCTD17, ALDH1A3, TSPAN18, FILIP1, MBNL2, TRPC6, KNDC1, HSPB1, CERS3, GLI3, ROCK2, SLCO3A1, DOK7, CNR1, ALDH3B2, MPZL2, ENO2, CHRNA2, CABS1, REEP1, ABO, DBNDD1, RBPMS2, F10, ADRA1B, FAT3, SPTBN2, RGS22, PSD2, PPM1L, PGCKA1, CHP2, MATN4, EN2, B3GNT3, WFDC1, SERPINB11, CBX2, KCNJ1, DYTN, ITGBL1, THPO, PPARGC1B, MYBPC1, CRISP2, YBX2, SLC33A2, RNASE7, NXPE4, COLEC10, MYOCD, KCNC2, ARHGDIG, MCAM, ACSL6, CA2, NKAIN1, POU5F1B, SLC8A1, SLC35F1, CAV1, GIPC2, SYT9, CARMIL2, PNMA2, TMEM108, OR13A1, MCOLN2, NECAB1, TRIM58, CYP4F12, KIF26B, BUB1, MYH11, S100A14, CHST3, SPOCK3, PTP4A3, ZFR2, ADGRD2, EPHA5, OR51E1, PLD1, ANXA2, CSF3, SCRN1, PATE1, ADAMTS15, DPYS, CAPG, NELL2, SLC13A2, NIPAL4, PLBD1, IQSEC3, TNIK, PLIN4, DUSP15, RBFOX3, GPRASP1, GATA3, ISX, GCNT1, STK32A, GBP6, SYNPO2, GSTP1, HOMER2, GRPR, ZSCAN20, GPAT2, FOXI1, RHBDL3, LCN6, KCNG3, APOBEC3D, ADGRB2, CCDC178, CELF2, HOGA1, GALNT9, SOX7, AQP10, ACER1, CALML3, PCDHB8, TTK, L3MBTL4, MYO1G, SCN7A, CHDH, FHIT, PLEKHG3, TSPAN7, FOXI2, BNIPL, CEP126, EID3, SPART, ANO7, ANO6, REL, SEMA6D, LAMB3, HLF, CAMKK2, ZNF114, MYLK, MTMR8, NR3C1, ADRA2B, CHST11, RASGRF1, EDNRB, ANKRD35, CRYBA2, PDE1C, ARL4D, GPRC5B, IL17RE, MAML2, ZNF154, ANXA1, HOXB2, CLXN, PTPRQ, APOC1, ASS1, ITPRIPL1, CXCL1, MMP10, KANK2, OR7C1, POU3F1, TMEM253, ZNF560, KCNG1, EBF2, PGM5, PDE7B, RGN, ALDH2, VAX2, SLC22A10, SERPINB5, ANKRD45, SSPN, ADAM22, CPB1, NKAPL, DZIP1, MATK, ENPP6, NPIPB3, MAEL, MCF2, ST6GALNAC2, ARMH4, MBNL3, CAPN6, CIDEC, SMTNL2, KIRREL1, PTGS1, BHMT2, LMX1B, KLF8, PI16, CES1, EDN3, ODAM, PALM2AKAP2, C7, TMEM132B, RBM38, DKK3, TRIP13, SNAP25, MTARC1, CAMK1G, AVPR1A, HS3ST5, INSYN2B, GLIS1, MTCL3, CEND1, SOX10, PRELP, CDH17, COL19A1, CLIP4, RASSF5, PRAME, EFEMP1, LIPE, FCGBP, EME2, H4C11, PROK1, DUSP2, RBFOX1, HOXB3, CCNI2, CYP24A1, PAK3, NETO1, PLN, MYH2, SLMAP, FOLR1, PTGDS, HOXB5, RNF182, UGT2B4, CCL11, SLC6A2, CTSE, HOXC5, KCNJ13, PBX1, HPX, EMX2, SLC16A12, CPLX3, EDIL3, NPW, COL21A1, MSH5, ABCC8, WFDC5, ITGA3, MPC2, CKM, SFRP4, CYTL1, UNC5B, GLIS3, SKA1, TRPC4, TMSB15A, KCNQ5, FBXL8, FST, PPP1R3C, AKAP19, CYP27C1, ACSL4, TRIM29, CREBRF, POU2AF1, SSTR1, RND2, TPM2, CLEC3B, DNAH5, HSPB2, TRERF1, IL11, ADH1B, FGFRL1, NEURL3, HIPK3, EFHD1, ETV3, WNT2, CDC42EP3, HSD17B3, IL22RA1, HAS2, PCDHGA12, LRRC43, EPHX3, PLA2G7, CA4, SLC8A2, SERTAD4, C1QL1, RAD54L, REEP2, CNRIP1, ATRNL1, LOC391322, CTHRC1, ALDH3A1, PTH1R, CYP4F3, CXCR1, CD300LG, LRRC2, PHF21B, AFAP1L2, FAM221A, IL1RN, CECR2, NHLH2, CAMK2N2, OPCML, ANP32E, RAB3D, SPATA6, FAM124A, PABPC1L2B, NRAP, CDKN3, S100A16, FAM162B, RPRML, KCTD14, MAL, FLRT2, IL1R2, GSTA1, GNG13, S100A8, ITGB1BP2, DNASE1L3, ZGLP1, PRIMA1, ZFP57, CPNE7, SVOPL, SPC25, RTL5, WDR97, NAGS, CCNB2, E2F2, TP53INP1, SCNN1A, SPON2, ADAMTS18, NRG2, BCAN, FABP4, VSTM2L, CD38, LGALS7B, NAALAD2, KIF25, TRIM6, MYRIP, TULP1, KRT20, IRAG1, SYT7, GAD1, ZNF257, KCNIP3, STEAP4, CYP4F2, ASIC3, CSPG4, HHATL, AMOT, SLC52A1, GABRA3, CITED1, SGO1, PRSS8, SLCO1B3-SLCO1B7, CDC45, RADX, ST6GALNAC4, HACD1, RHOF, TBC1D3H, F2RL2, RCAN2, FGF10, STUM, MMP11, ITGB4, CASKIN1, PMEPA1, THRSP, THBS4, GLYATL1, SLC2A4, PIPOX, PREX2, PAQR5, RNF128, KIF4A, PCDH11Y, ADRB1, HIF3A, IL33R, SLC4A11, ANGPTL3, SHOX2, HECW1, NYNRIN, ACTC1, SERPINF2, CCDC3, STARD8, GNAL, EDNRA, OVCH2, CFTR, NRG1, C2CD4C, GPR62, SGCB, ASCL2, NCAM1, ARHGEF38, CCDC89, TNS1, SLC1A3, LIPC, BOP1, ADCYAP1R1, KCNJ15, B4GALNT1, PAX1, ZNF516, SERPINA5, DNASE1, ITGB3, SKIDA1, CDO1, VSNL1, PIP, NEFL, COLEC12, PPEF1, ZMYND10, F7, ASTN1, COL4A6, GPX2, MUC15, TMEM158, ARHGAP20, SRPX, DGKG, ARFGEF3, ANXA9, LYPD6B, FAM163A, CIART, RNASE12, TGM5, PRKCB, HS3ST6, FBP2, COL17A1, ADCY8, SV2B, CDC14C, CAPN8, PIWIL2, SLC16A7, CFL2, CACNB4, AGR3, HPN, ANXA8L1, ZFPM2, INSYN2A, ADAM33, FADS1, EFNB1, SMAD9, TMPRSS4, GBP1, CMTM5, UBXN10, CHRNA7, LHX6, SLC16A5, XG, TAFA1, BMP2, MB, SLC2A9, CALN1, VCL, TSPAN11, JAM3, PGF, PCDH10, TNN, TRPM2, PCDHAC2, OLFM4, CCDC85A, CPT1B, PBK, SLC4A4, DCN, STK33, MRAP2, TMEM106A, ITLN2, QSOX1, CTU1, EYA4, INSM1, SLC14A1, USP2, KY, DEPDC7, SLC26A6, MUC21, RNF157, SCUBE1, MICU3, ADGRD1, P2RX7, CEL, TCN2, C14orf39, HUNK, TMC5, ADAM21, TSACC, MAMLD1, ARHGAP23, SLC45A3, SEMA3E, TMEM169, TRIM2, SYNDIG1, PLD5, BNC2, TENM2, ZYG11A, UBE2QL1, ARSJ, KRT6C, DOK4, PCDHB2, SLC38A5, NTF4, IGSF1, EFNA5, CAMK2B, WNT6, PYGL, ROBO1, ADGRG2, IRAG2, SAPCD1, KCNJ3, RARG, NEFM, INSC, GRHL3, TFPI2, TMLHE, SCNN1G, CCDC181, LPP, SALL1, ASB12, KRT2, CDH19, PPM1E, SCGB1A1, KIFC1, LRRC17, TPRN, SFTPA2, ATAD3C, CDH2, PYCR1, NTM, CHST15, CSRP1, STIL, ALDH1L2, HOXB6, H4C4, ZBTB20, B3GAT1, B3GNT9, KRT222, ANO5, IGDCC4, KIF2C, NSG1, MAP3K20, PCARE, CA3, HOXC6, ELAPOR1, TTC22, FOLH1, STX19, GPX8, P2RY2, PAQR8, SLITRK2, ATP6V0D2, POPDC3, TMEM52, SEMA5A, EFEMP2, BARX1, SLC5A8, CYP26B1, CFAP300, MRO, KRT4, NEK2, CCL21, ITIH5, TGFB3, PRDM8, SKA3, CRACR2B, NAV3, RTP1, CD200, TFCP2L1, AGMAT, DDIT4L, CCDC60, RGS11, ZIC5, ARHGAP24, KRTAP5-1, LEPROT, LCA5, WWTR1, FOXP2, TRPV4, TENT5A, SBK1, REPS2, SOHLH2, MUC6, TTLL6, MGAT4C, DPYD, GSDMA, H2AC25, FOXA2, FAM107A, KCNH3, FHOD3, HBB, ITPR1, SCRG1, ZNF750, SLCO1B3, KLHL17, WDR62, CD40, EDDM3A, C10orf95, PTPRT, SLC6A11, P2RX5, CATSPERQ, TBX10, PCDHGB7, ZNF98, FAM222A, CLDN16, FZD8, KIAA1614, LRRTM3, RIMS3, ADRA1D, VEPH1, PLCL1, LDB3, ISM2, TMEM200B, SOX8, PLAC9, CTLA4, CLSTN2, PTGER3, SLITRK3, P2RX2, LDAH, SMS, FEZ1, CPED1, CLVS2, SLC2A5, PLAU, ATP1A4, ELAVL2, GNG11, APOC2, KCP, WDR72, GABRB3, SLC12A8, MTMR11, KCNT2, SEC31B, SH3BGRL, ACE, TCAP, CYSLTR2, FHL5, CAPNS2, RAB19, CRHBP, RARRES1, TNNC2, VSTM4, CKMT2, SACK1C, KCNB1, ARMC3, INSYN1, LRRC3B, GJA1, NPAS4, NTN1, WFIKKN2, CAND2, SCN4A, PPTC7, MFSD2A, NPPC, MXD3, YJEFN3, MANEAL, PRPH2, HSD17B13, PDE5A, FAXDC2, HHIPL2, ZNF30, MAT1A, GDF5, PRDM12, ALB, CFD, FOXB2, CTF1, IL18R1, STRC, CXCL6, LRIG1, ARK2C, CHAD, ANKRD53, COL27A1, CACHD1, TMEM139, L1CAM, LHFPL4, CLDN2, FBN2, TNFRSF18, ARC, PRSS12, KIAA0408, SMOC1, HAPLN2, KCNE5, HAGHL, TWIST2, OR52R1, PGAP4, NOS1, LY75, PLLP, GTSE1, DTNA, PRG4, PATE4, GPM6A, SNPH, PKP3, SPMIP6, FRRS1L, SEMA3D, CST2, NRXN1, PCDHGA10, KRT9, COL13A1, ATG9B, GLDN, SAXO5, TM4SF19, RAB17, DGLUCY, CPNE6, NID1, GAS6, CDC20, ADAM2, GFRA3, ILDR2, HSH2D, LEPR, GALNTL6, HPSE2, ADPRHL1, JPH2, SDK1, SMTN, SLC38A4, H1-4, CRYBG2, ACSM1, B3GNT6, GSTM2, GDPD1, GJD3, RAB26, CLCNKB, PCDHA1, FOSB, GALNT13, DPT, SLC16A4, ZP3, RRM2, SACK1A, ITGA8, TMEM100, KCNE3, HSPB8, FERMT2, HOXD10, TMEM154, PDZRN4, RASAL1, NEURL1B, FREM2, CARD6, OR51E2, CST4, S100A6, SVIL, TMT1A, HTR1B, HOXD13, CD36, MYOT, MAP1A, ZNF488, DAAM2, FOXD1, ITGB6, OLFML1, BDKRB2, ABCC9, TARP, VANGL2, STAC2, TINAGL1, SERPINA4, PEG3, HAND2, YPEL1, SDS, DIRAS3, ROPN1, SLC24A3, RNF175, GRIA3, ADAM23, POPDC2, NDNF, NDRG4, CYP3A7, PITPNM3, KCNQ4, TERT, ZFP36L1, GSTA2, SOX5, POPDC1, SLC9A4, RAB3B, KCNS1, KLK12, PRR22, KRT7, TM7SF2, TRPM3, RAB34, UHMK1, ACE2, ASB2, GRAMD1B, TMEM184A, DENND2B, KLK2, PLPP3, PAQR7, LSAMP, PABPC4L, EVX2, FZD10, IVL, UBE2C, INPP5D, PCDHGB1, DST, DACT3, ZNF727, HTR2A, MYH7, DNAH14, SLC6A17, RIMKLA, KLHL5, SLC25A22, KBTBD12, RPE65, C19orf33, DRC11, DNAH8, LPAR1, ITPKA, APBA2, OXER1, RAB38, CDKL1, SPARCL1, CRISP1, SOWAHA, PTPN14, SOX14, TGM4, PHYHIP, ACOT11, HMMR, PRICKLE2, ZNF208, NRK, KRT24, LENG9, ABCG4, CDH23, FRMD6, CCDC183, SSTR2, ITGA5, DNAAF3, OAT, CENPN, FGFBP1, PCSK2, PCYT1B, MEX3A, GMDS, ITGA2, RAG1, KCNQ3, B4GALNT4, ADRB3, LEFTY1, TNFSF12-TNFSF13, SH3PXD2B, EHD2, FGL1, RNFT2, RRAS, P2RX6, B3GNT8, SLC25A10, KIF5A, EPOP, ANKRD2, PCDHA2, LY6G6D, KCNJ8, SLC26A3, FUT2, PAGE4, KCNJ16, SPINK13, TNNT3, CYSRT1, DNAJC15, PDE3B, FUT6, SCGB2A1, RNF152, DCAF12L1, PRICKLE1, CLDN3, NOX1, SNX7, H2AC18, HSPB3, TRAF4, ZNF655, ATOH1
